Source: Rummagene, which extracts columns of genes from supplementary tables. Genes are given as human symbols even where the study used another organism, and not in the table's order.

Genes (210): ABCF1, ACOT13, ADAMTS9, ADIRF, AHR, AKAP13, ALK, AMPD3, ANK3, ANKUB1, ANXA2, APOE, ARHGAP36, ARID5B, ATF3, B2M, C19orf33, C3, CAMK2N1, CAV1, CAV2, CCN2, CD55, CD74, CD81, CDH2, CFB, CFH, CITED1, CLDN16, CLIC5, CLU, CNTN6, COBLL1, COG5, COL14A1, CREB5, CRIP1, CRLF1, CRYAB, CSGALNACT1, CTR9, CXCL14, CXCL2, DLGAP2, DNAJB1, DOCK4, DSP, DST, DUSP1, EIF2B3, ELP5, ENTREP1, EPHA4, EXOC6B, FAM222B, FBN1, FKBP5, FN1, FOS, FRMD5, FXYD3, G0S2, GABBR2, GALM, GALNTL6, GBP1, GLCCI1, GPC5, GPX3, GRAMD2B, GREB1L, GRIA3, GRIP1, GSN, GYS1, HDAC1, HDAC9, HERC4, HLA-A, HLA-B, HLA-C, HLA-DPA1, HLA-DPB1, HLA-DQB1, HLA-DRA, HLA-DRB1, HMGA2, HSP90AA1, HSPA1A, HSPA1B, HSPA6, HSPA8, HTRA1, IFITM3, IGFBP4, IGFBP7, IKZF2, IL33R, INHBB, INTS6, ITGA2, JUND, KCNJ16, KCNQ3, KCNQ5, KDM3B, KIAA0319, KIAA1217, KLF6, KLK11, KRT19, KRT7, LCN10, LCN6, LMO7, LRMDA, LRRC23, LRRK2, LTBP1, MACROD2, MAL2, MDK, MECOM, MGAT4C, MGP, MRNIP, NAV1, NAV2, NCOA7, NEDD4L, NFE2L3, NME7, NRP2, NUP210L, OPA3, PARM1, PBX3, PCDH7, PCDH9, PCP4, PCSK1N, PCSK2, PDE1A, PDE4C, PDE4D, PDK4, PDZRN4, PKIA, PLCB4, PLD3, PLXNC1, PRDM1, PRSS2, PRSS23, PTCH2, PTCHD4, RAB11A, RDH11, RGCC, RHEX, RUNX1, S100A10, SASH1, SCG5, SDK1, SERPINA1, SFTPB, SLA, SLC10A1, SLIT3, SLPI, SNX22, SNX32, SPACDR, SPG11, SPOCK2, ST6GALNAC5, STK32A, STPG4, SYT1, SYTL3, TANC1, TCF7, TCIM, TDRP, TENM3, TESK2, TIAM1, TIMP1, TM4SF1, TMEM108, TMEM163, TMEM178B, TMEM215, TMEM238, TSHR, TSPAN1, TULP2, UNC5C, UPK3BL1, VSTM4, VTI1B, WARS1, WDR41, WFDC2, XPR1, ZBTB16, ZNF608, ZSWIM4
Column: 432_2023_5420_MOESM2_ESM.csv--Unnamed_6
Caption: Supplementary file2 (CSV 20 KB)

Genes (6): AUTS2, DMD, NELL2, SLC35F3, TENM1, TRPC5
Column: 432_2023_5420_MOESM1_ESM.csv--Table_S1_The_sequences_of_primers_of_6_diagnostic_genes
Caption: Supplementary file1 (CSV 1 KB)

Genes (1182): ABCC11, ABCC3, ABCG4, ABHD17C, ABR, ABTB2, ACBD7, ACER2, ACOT7, ACTBL2, ACTN1, ADAM12, ADAMTS12, ADAMTS14, ADAMTS2, ADAMTS7, ADAMTS9, ADAMTSL5, ADCY8, ADGRB3, ADGRF4, ADGRG2, ADK, ADM, ADORA1, ADRA1B, ADRA2C, ADTRP, AFF2, AGR2, AGRN, AGT, AHNAK2, AHR, AJAP1, AK1, ALB, ALDH1A3, ALDH3B1, ALK, ALKAL2, ALOX15B, ALOX5, ALPL, AMIGO2, AMOT, ANGPTL4, ANKRD22, ANKRD65, ANPEP, ANXA1, AOC1, APLN, APLNR, APLP1, APOBEC2, APOBEC3H, APOC1, APOE, AQP1, AQP5, AQP9, ARHGAP19, ARHGAP23, ARHGAP36, ARHGAP40, ARHGEF38, ARMCX3, ARMCX6, ARRDC2, ARSI, ARSJ, ARX, ASCL5, ASF1B, ASPHD1, ASPNAT, ATF5, ATIC, ATP10A, ATP10B, ATP11A, ATP12A, AUTS2, B3GAT1, B3GNT3, B3GNT7, B3GNT8, B4GALNT3, B4GALT6, BAIAP3, BARX1, BASP1, BAX, BBC3, BBLN, BCAT1, BCHE, BCL2L1, BEAN1, BHLHE40, BHLHE41, BICDL2, BID, BIRC7, BMAL1, BMAL2, BMERB1, BMP1, BNC1, BNIPL, BPIFB1, BRINP1, BRINP2, BRSK1, C17orf107, C1QL1, C1QL4, C1QTNF12, C1orf115, C1orf116, C1orf226, C2CD4A, C2CD4B, C3, C5AR2, CA11, CA12, CA2, CA7, CACNB1, CACNG4, CADM3, CALB2, CALCB, CAMK2N1, CAMK2N2, CAPN3, CARNS1, CASTOR2, CATSPER1, CBARP, CBLN1, CBLN4, CBX2, CC2D2B, CCDC33, CCL13, CCL17, CCL18, CCL20, CCL22, CCL26, CCN4, CCNA1, CCND1, CCND2, CCNP, CD109, CD151, CD164L2, CD177, CD1A, CD1B, CD207, CD276, CD44, CD55, CD70, CDA, CDC42BPG, CDC42EP1, CDC42EP3, CDC42EP5, CDH11, CDH13, CDH2, CDH22, CDH24, CDH3, CDH4, CDH6, CDK5RAP2, CDKN1A, CDKN2A, CDKN2B, CDR2L, CDT1, CEACAM6, CELF4, CEMIP, CENPK, CERS1, CFB, CFI, CHD4, CHGB, CHI3L1, CHIT1, CHL1, CHPT1, CHRM3, CHST2, CITED1, CLCA2, CLDN1, CLDN10, CLDN16, CLDN2, CLDN9, CLEC14A, CLEC5A, CLIP3, CLPSL2, CLU, CMTM3, CNFN, COL10A1, COL11A1, COL13A1, COL1A1, COL1A2, COL26A1, COL3A1, COL4A1, COL5A1, COL5A2, COL5A3, COL7A1, COL8A1, COL8A2, COMP, CORO2A, COX4I2, COXFA4L2, COXFA4L3, CPA3, CPAMD8, CPM, CPNE4, CPT1C, CRABP2, CRACDL, CRACR2B, CREB5, CRHR2, CRLF1, CRLF2, CSAG1, CSF2, CSMD1, CSPG4, CSPG5, CST1, CST2, CST4, CST5, CST6, CTHRC1, CTSB, CTSC, CTSD, CTSH, CTSS, CTXN1, CTXND1, CX3CL1, CXCL1, CXCL14, CXCL16, CXCL17, CXCL5, CXCL8, CYP1B1, CYP24A1, CYP2S1, CYP2W1, CYP4B1, CYS1, CYSLTR2, CYSRT1, DAPK2, DAPL1, DCSTAMP, DDB2, DEFB1, DEPDC1B, DHDH, DHRS2, DHRS3, DIRAS1, DIRAS3, DKK1, DLG4, DLL4, DLX5, DMBX1, DMD, DNASE1L2, DOCK9, DOK7, DPP4, DPRX, DPY19L1, DPYSL3, DPYSL4, DRAM1, DRAXIN, DRICH1, DSC2, DSC3, DTL, DTX4, DUSP4, DUSP5, DUSP6, DVL1, DYSF, E2F1, EBI3, ECE1, ECEL1, ECM1, EDA2R, EDIL3, EEF1A2, EFHD2, EFNA3, EFNB3, EGFL6, EHF, ELF3, ELFN1, ELFN2, ELOVL4, EMILIN2, EMILIN3, EMP2, ENC1, ENDOD1, ENG, ENPP3, ENTPD1, ENTPD2, ENTPD8, EPHA10, EPHA4, EPHB3, EPHX3, EPHX4, EPOP, EPOR, EPPK1, EPS8, EPYC, ERBB3, EREG, ERFE, ERICH5, ERP27, ESM1, ESPN, ESR1, ETHE1, ETNK2, ETV1, ETV4, ETV5, EVA1A, EVPL, F2R, F2RL2, F5, FABP3, FAM111B, FAM167B, FAM171A2, FAM178B, FAM20A, FAM20C, FAM43A, FAM89B, FAP, FAT2, FAXC, FBLL1, FBN3, FBXO2, FBXO41, FCER1A, FCGR2A, FCN3, FGF1, FGF20, FGFBP1, FGFR3, FHL3, FHOD1, FIBCD1, FJX1, FLRT3, FN1, FNDC4, FOLH1, FOXI2, FOXQ1, FOXS1, FRMD3, FRMD5, FSTL3, FSTL4, FUT2, FUT3, FXYD5, FYN, G0S2, GABBR2, GABRB2, GABRD, GABRG3, GALE, GALNT5, GALNT7, GAP43, GATA5, GBP3, GCGR, GCNT4, GDF15, GDF6, GGCT, GGT6, GINS2, GIPC3, GIPR, GJA4, GJA5, GJB3, GJB4, GJC1, GLDN, GLP1R, GLRB, GLT1D1, GNLY, GOLGA7B, GOLGA8A, GOLT1A, GPR161, GPR162, GPR4, GPRC5B, GPRIN1, GPT, GPX1, GPX2, GRB7, GREB1, GRHL3, GRIA3, GRIK3, GRM4, GSDMA, GSDMB, GUCY1B1, H2AC25, H2BC9, HACD1, HAGHL, HAPLN1, HCAR2, HCN4, HDAC9, HES2, HES4, HES6, HEY2, HIGD1B, HIP1, HK3, HLA-DQB2, HLA-G, HMGA2, HMOX1, HP, HPCAL4, HPGDS, HPN, HPSE, HRH1, HRK, HS6ST2, ICAM1, ICAM5, IER5, IER5L, IFNE, IGF2, IGF2BP2, IGFBP2, IGFBP3, IGFBP6, IGFL2, IGSF1, IGSF21, IGSF3, IGSF9, IL17RD, IL18R1, IL1RAP, IL1RN, IL36RN, INAVA, INF2, INHBB, INMT, INSL3, INSR, IQGAP3, IQSEC3, IRAK2, IRF5, IRX2, IRX6, ISYNA1, ITGA2, ITGA3, ITGA7, ITGB4, ITGB6, ITPKA, IVL, JAG2, KCNJ2, KCNK15, KCNK16, KCNK5, KCNN4, KCNQ3, KCNS3, KCP, KDELR3, KISS1, KISS1R, KL, KLC3, KLHDC7B, KLHDC8A, KLHL30, KLK1, KLK10, KLK11, KLK12, KLK13, KLK5, KLK6, KLK7, KRT13, KRT14, KRT15, KRT16, KRT17, KRT19, KRT222, KRT27, KRT5, KRT6A, KRT6B, KRT80, KRTAP2-3, LAD1, LAMB3, LAMC2, LAMP3, LAMP5, LBX2, LCN10, LCN12, LCN2, LCN6, LDLRAD3, LEMD1, LENG9, LGALS1, LGALS13, LGALS3, LHX2, LIMK1, LINGO1, LIPH, LMO3, LOC102724197, LONRF2, LOX, LOXL2, LPAR5, LPL, LRATD1, LRCOL1, LRG1, LRP4, LRRC4, LRRC52, LRRC75A, LRRK2, LSR, LTBP1, LURAP1L, LY6E, LY6G6C, LZTS1, MACC1, MACROD2, MAD2L2, MAG, MALL, MAMLD1, MANEAL, MAP3K6, MAPK13, MARCO, MATN1, MATN3, MBOAT2, MCAM, MCEMP1, MCTP2, MDFI, MDK, ME3, MECOM, MEGF9, MELTF, MET, MEX3A, MFAP2, MFGE8, MGAT3, MGAT4B, MICAL2, MICALL2, MILR1, MISP, MKRN2OS, MKX, MLLT11, MLXIPL, MMP1, MMP11, MMP12, MMP13, MMP14, MMP16, MMP7, MOCOS, MPZL2, MRC2, MREG, MRGPRE, MROH6, MSI1, MSLN, MSN, MST1R, MT3, MTHFD1L, MTMR11, MTUS1, MUC1, MUC21, MVP, MXRA8, MYBPH, MYBPHL, MYEF2, MYEOV, MYH10, MYH2, MYL11, MYO1G, MYO3B, MYRF, NAB2, NALF1, NANOS3, NAPSA, NCMAP, NECTIN1, NECTIN4, NEFL, NELL2, NETO1, NFAM1, NFE2L3, NGEF, NGFR, NHLRC4, NHSL2, NIBAN1, NICOL1, NID1, NKAIN4, NKD2, NMB, NMU, NOD1, NOTCH3, NOTUM, NOVA1, NOX4, NOX5, NPAS1, NPC2, NPDC1, NPTX2, NPTXR, NPW, NPY, NR1D1, NRCAM, NRGN, NRIP1, NRK, NRP2, NRTN, NSG1, NT5C1A, NT5E, NTM, NTRK3, NUDT11, NXN, NXNL2, NXPH4, OBP2B, OIT3, OLAH, OPCML, ORM1, OSCAR, P2RY6, P3H3, P4HA2, PAFAH1B3, PALM, PALM3, PAPLN, PAPPA, PAQR4, PAQR6, PASK, PAX9, PBX3, PC, PCDH12, PCDH17, PCDHAC2, PCDHB2, PCNX2, PCP4L1, PCSK1N, PCSK2, PDE1C, PDE5A, PDE9A, PDGFA, PDLIM4, PDLIM7, PDX1, PDZK1IP1, PDZRN4, PELI1, PENK, PERP, PGR, PHACTR3, PHEX, PHLDA2, PHLDA3, PHYHIP, PI4K2A, PIANP, PIEZO2, PIP5KL1, PIWIL1, PKP1, PKP2, PLA2G10, PLA2G12B, PLA2G2E, PLA2G5, PLAG1, PLAU, PLAUR, PLCD3, PLD3, PLEKHA4, PLEKHG2, PLEKHG4, PLEKHG5, PLEKHN1, PLK2, PLK3, PLP1, PLP2, PLPP2, PLXDC1, PLXNA3, PLXNA4, PLXNC1, PLXND1, PMAIP1, PMEPA1, PNMT, PNP, PNPLA5, PODNL1, PON2, POPDC3, POSTN, POU2F3, PPBP, PPL, PPM1N, PPP1R1B, PPP1R1C, PPP1R3G, PPY, PRAF2, PRDM1, PRELID3A, PRICKLE1, PRMT8, PROC, PROS1, PRR15, PRR36, PRR7, PRRT4, PRSS1, PRSS2, PRSS22, PRSS23, PRTN3, PSD, PSD3, PSG1, PSG8, PTCHD4, PTP4A3, PTPRE, PTPRU, PVALB, PXDN, QPCT, QRFPR, QSOX1, RAB15, RAB27A, RAB27B, RAB34, RAD23B, RAET1G, RAMP1, RAPGEF5, RAPGEFL1, RARA, RARG, RASD2, RASGRF1, RCOR2, RDH5, REEP2, REN, RENBP, RET, RETN, RGS11, RGS4, RGS5, RHOBTB3, RHOV, RIMBP2, RIMS2, RIN1, RINL, RIPPLY3, RMI2, RNASE2, RNF183, RNF224, RNF225, RNF24, RNF39, RNFT2, ROR1, RRAS, RSPO1, RSPO4, RTL4, RTN2, RTN4R, RUNDC3A, RUNX1, RUNX2, RXRG, RYR1, S100A1, S100A10, S100A11, S100A16, S100A2, S100A4, S100A5, S100A6, S100A9, S100B, SAA1, SACK1A, SAMD1, SAMD11, SAMD4A, SBSN, SCD, SCEL, SCG5, SCGB3A1, SCN1B, SDC1, SDC3, SDC4, SDK1, SDR16C5, SEC14L2, SEC14L6, SEL1L3, SEMA3E, SEMA3F, SEMA4C, SEMA6B, SEPTIN3, SERGEF, SERINC2, SERPINA1, SEZ6L2, SFN, SFRP1, SFTA2, SFTPA1, SFTPA2, SFTPB, SFXN3, SH2D4A, SH3BGRL3, SHC3, SHF, SHISA6, SHROOM4, SIGLEC15, SIGLEC6, SIPA1L2, SLC14A2, SLC17A9, SLC18A3, SLC1A5, SLC22A31, SLC22A4, SLC26A8, SLC27A6, SLC28A3, SLC2A13, SLC30A2, SLC30A3, SLC34A2, SLC35F2, SLC35F3, SLC38A11, SLC47A1, SLC52A1, SLC52A3, SLC60A1, SLC6A14, SLC6A20, SLC7A2, SLC9A5, SLCO4A1, SLCO4C1, SLIT1, SLITRK4, SLITRK6, SLPI, SMIM1, SMIM10L2A, SMIM24, SMR3B, SNAP25, SNCG, SNORC, SNX22, SNX25, SOX3, SOX4, SOX8, SPARC, SPATA18, SPATA9, SPC24, SPECC1, SPHK1, SPINK2, SPINT1, SPMIP8, SPOCD1, SPOCK1, SPOCK2, SPP1, SPRED3, SPRR1B, SPRY1, SPRY4, SPTBN2, SRCIN1, SREBF1, SRL, SRPX2, SRRM3, SST, SSTR3, SSX1, ST3GAL5, ST6GALNAC5, ST8SIA4, STAC, STING1, STK32A, STMN2, STRA6, STRADB, STX1B, SULT2B1, SUSD1, SUSD2, SUSD4, SV2A, SVOPL, SYCE1L, SYN1, SYNDIG1L, SYT1, SYT12, SYTL1, SYTL5, TACSTD2, TAFA2, TAFA5, TAGLN3, TAS1R3, TBC1D2, TCERG1L, TCIM, TCN1, TEDC2, TENM1, TESC, TFPI2, TGFA, TGFB1, TGFB1I1, TGFB2, TGFBI, TGFBR1, TGM1, TGM2, THBS2, THBS4, THEM5, THRSP, TIAM1, TIMP1, TINCR, TK1, TLCD1, TLDC2, TLR2, TM4SF1, TM4SF4, TMC6, TMC7, TMCC3, TMEM100, TMEM108, TMEM117, TMEM130, TMEM132A, TMEM132D, TMEM154, TMEM163, TMEM184A, TMEM200A, TMEM215, TMEM255A, TMEM59L, TMEM63B, TMEM79, TMEM92, TMEM98, TMPRSS11E, TMPRSS4, TMPRSS6, TMSB10, TMT1B, TNC, TNFAIP6, TNFRSF10B, TNFRSF10C, TNFRSF12A, TNFRSF21, TNFSF15, TNFSF18, TNFSF4, TNFSF9, TNIK, TNNC2, TNNI1, TOP6BL, TOR4A, TP63, TPD52L1, TPRG1, TPSAB1, TPSB2, TRABD2A, TREM1, TREM2, TRIB3, TRIM29, TRIM36, TRIM46, TRIM47, TRIM54, TRIM63, TRNP1, TRPC5, TSC22D1, TTC39A, TTC39B, TUNAR, TUSC3, TYRO3, UBE2QL1, UBTD1, UCN, UCP2, UGT3A2, ULBP1, ULBP2, UNC5B, UNC5CL, UPK2, UPP1, VASN, VCAN, VGF, VGLL1, VSTM2L, VTCN1, VWA1, VWA5B2, WIF1, WNT10A, WNT3, WNT5A, WTIP, XDH, XKRX, XPR1, YPEL4, ZCCHC12, ZFP36L1, ZMAT3, ZNF560, ZNF581
Column: 432_2023_5420_MOESM4_ESM.csv--Table_S4_up-regulated_genes_in_PTC
Caption: Supplementary file4 (CSV 57 KB)

Genes (19): APOC1, APOE, ARIH1, ARMCX3, AUTS2, DMD, EIF2B3, FRMD3, KAZN, NELL2, PDZRN4, PTPRM, RBFOX1, SLA, SLC35F3, SLIT2, TENM1, TESK2, TRPC5
Column: 432_2023_5420_MOESM3_ESM.csv--Unnamed_6
Caption: Supplementary file3 (CSV 2 KB)

Paper: PMC10645658
